Paper: PMC8631443
Gene lists read by software from the paper's tables and supplementary files (Rummagene). Names were converted to human gene symbols, whatever the organism studied; row order is not kept.

Column: DataSheet_1.csv--symbol
Caption: EIF4A1, KRT81, PPP1R9A, and SH2D2A. The full signature matrix is provided as supplementary material (**Supplementary File 1**)  Click here for additional data file
Genes (486): A2M ABHD2 ACE ACOT4 ACP5 ACSL1 ACTN1 ADAM23 ADAM8 ADAMTS14 ADAMTSL4 ADARB1 ADH5 ADRB2 AHCY ALCAM ALDH4A1 ALOX12 ALS2CL AMOTL2 ANKRD30BL ANKRD55 ANXA1 AOAH APBB2 APOBEC3B APOE APP AQP3 ARHGAP30 ARHGAP32 ARHGEF11 ARL4D ARRDC4 ASAH1 ASTL ATG7 ATP1B1 ATP6V1B2 ATP6V1H ATP8B4 BATF3 BCL2L15 BMP2 BST1 BTBD3 C19orf38 C1R C1S C1orf21 C1orf226 C9orf72 CADM1 CALD1 CAMK1G CAMSAP2 CAPG CATSPER1 CAV1 CAV2 CBFA2T3 CCDC51 CCDC88A CCDC88C CCL13 CCL17 CCL26 CCL5 CCNJL CD109 CD19 CD1B CD1C CD2 CD200 CD209 CD22 CD244 CD247 CD248 CD274 CD276 CD300C CD3D CD3E CD4 CD7 CD74 CD79A CD84 CD96 CDC42BPB CDS1 CENPE CENPF CFI CFP CHAD CHDH CIITA CLEC14A CLEC19A CLEC2D CLEC4G CLIC3 CNN3 COBLL1 COL1A1 COL1A2 COL4A4 CPPED1 CR1 CRH CRIP3 CRLS1 CRTAM CST7 CTIF CTSB CTSC CTSH CTSS CTSW CXCR4 CYB5R2 CYBRD1 DAPK2 DAPP1 DBNDD1 DENND3 DIP2C DLC1 DMXL2 DNAJC10 DNAJC5B DOCK5 DTHD1 DUSP1 EDN1 EEIG1 EIF4A1 EMILIN2 EPB42 EPHB6 EPPK1 EPRS1 ERP29 ESPNL ETHE1 F11R F13A1 FAAH2 FAIM FAM111A FAM153A FAM174A FBLN2 FBLN5 FBLN7 FBXL5 FCGR3B FCRL1 FERMT3 FGR FLI1 FN1 FOS FOXP3 FPR3 FRY FYN FZD4 GAB1 GALNT6 GBP5 GCA GCLC GDPD5 GFI1 GGT1 GLUL GNGT2 GNS GPNMB GPR146 GPR15 GPR34 GPR35 GPX1 GPX8 GRIN2C GRN GRPEL2 GSTM4 GZMA H2BC18 H3C10 HAPLN3 HCLS1 HHLA2 HIP1R HLA-DMA HLA-DMB HLA-DPB1 HLA-DRA HLA-F HNRNPA1 HOPX HSP90AB1 ICOS ID2 IFI30 IGFBP4 IKZF2 IKZF3 IL10RA IL17RB IL18RAP IL23R IL2RB IL32 IL4R IL6R IL6ST ILDR1 IMPDH2 INPP4B IQSEC2 ISM1 ITGA3 ITGAM ITGAX ITGB1 ITGB2 ITGB5 KALRN KCNAB2 KCNN4 KCTD15 KIF11 KIF21B KIR2DL3 KLF16 KLHL6 KLRC2 KLRC3 KLRC4 KLRC4-KLRK1 KLRD1 KRT8 KRT81 LACTB2 LAMA2 LAMA4 LAPTM5 LAX1 LCK LEF1 LGALS1 LIM2 LINGO2 LIPA LLGL2 LONRF2 LRRC4 LTA4H MAL MAML3 MAP7 MATK MBD4 MBOAT7 MC1R MCU MED19 METTL1 MGAT3 MITF MLC1 MMP25 MNDA MPDZ MRAS MRGPRF MTM1 MTMR11 MTRES1 MUC12 MXD1 MYC MYO10 MYO1D MYO1E MYO1F NADK NCEH1 NCF4 NDFIP2 NIBAN2 NKG7 NLRP1 NOTCH4 NR1H3 NRM NRP1 NRP2 NTNG2 NUAK1 ODC1 OSBPL10 OSTC P2RX1 PADI4 PALLD PAPSS1 PAX5 PCDH18 PCGF1 PCOLCE PDE4A PDGFD PDGFRL PFN2 PHLDB2 PID1 PIF1 PIK3AP1 PIK3R6 PISD PKIA PLEK PLXND1 PMP22 PPFIBP1 PPP1R14A PPP1R16B PPP1R26 PPP1R37 PPP1R9A PREX1 PRF1 PRKACB PRKCH PRKCQ PRKG1 PROK2 PSAP PSMD4 PTAFR PTGER3 PTPN6 PTPRB PTPRC PTPRCAP PTPRE PTPRF PTPRK PYGL PZP RAB37 RALGPS2 RASGEF1A RASGEF1B RASGRP2 RASGRP3 RASGRP4 RASSF2 RCAN3 RER1 RGS2 RNF130 RNF152 RNF207 ROBO1 ROBO4 RORA RPH3A RPL4 RPS17 RPS20 RUNX1T1 S100A9 S1PR1 SAMD1 SATB1 SCARB2 SCD SELL SERINC5 SEZ6L SH2D1A SH2D2A SH3BP2 SH3D19 SHROOM1 SIGLEC7 SLAMF7 SLC11A1 SLC15A3 SLC24A4 SLC25A23 SLC25A6 SLC35D2 SLC38A1 SLC39A11 SLC45A4 SLC4A8 SLC5A3 SLC66A1 SLC75A1 SLPI SORBS1 SORL1 SOX12 SPINT1 SPINT2 SPRED1 SPRY1 SPTAN1 ST6GALNAC1 ST6GALNAC3 STK17B SVIL SWAP70 SYN3 SYNE2 SYT17 SYTL1 TAFA2 TAMALIN TANC1 TAS1R3 TBC1D4 TC2N TCF4 TESC TEX9 TFRC TGM2 THRB TIAM1 TIPE1 TMEM154 TMEM45B TNFAIP2 TNFRSF11B TNFRSF13C TNFRSF1B TNFSF9 TOP2A TOX TPD52L1 TPPP3 TPST2 TRAT1 TRERF1 TRIB1 TRIM2 TRIM46 TRMT6 TRPM6 TSC22D1 TSC22D3 TSEN54 TSHZ2 TSPAN15 TSPAN3 TUSC3 TYROBP UBXN11 USP35 VAT1 VENTX VNN2 VSTM1 XCL1 XCL2 XPNPEP3 YIPF5 ZAP70 ZBTB16 ZC2HC1A ZNF341 ZNF462 ZNF684 ZNF853
